Paper: PMC10785521
Gene lists read by software from the paper's tables and supplementary files (Rummagene). Names were converted to human gene symbols, whatever the organism studied; row order is not kept.

Column: 12967_2023_4812_MOESM3_ESM.docx-0-Additional_Table_S2-1_List_of_primers_for_qPCR
Caption: investigation were sourced from Sangon Biotechnology (Shanghai, China) and are listed in Additional file **3**  Additional file 3: Table S2-1. List of primers for qPCR. Table S2-2. List of probe sequences for RNA pulldown. Table S2-3. List of sequences for siRNAs. Table S2-4. List of Target sequences for shRNA
Genes (5): ANKRD1 ANKRD27 FN1 GAPDH SRSF3
